Gene lists read by software from the paper's tables and supplementary files (Rummagene). Names were converted to human gene symbols, whatever the organism studied; row order is not kept.

Genes (87): ADAMTS19, AMFR, ANPEP, APC, BMP15, BMP4, BMP8A, BNC1, BTBD1, BUB1, CAPZA1, CARD11, COL5A1, CPEB1, CRIM1, CSN3, DAB1, DDX1, DIAPH2, EEF2, ELAVL2, FMN2, FMR1, FSHR, FZD6, GABRB2, GADD45B, GATA6, GLRX2, GNG7, GPC6, GREM2, GRIA1, GRIN2A, HTR1A, IL33, IL6ST, ILK, INSIG1, IPO7, KLF5, LAPTM4B, LHCGR, LPAR1, LRIG2, MAP2K2, MGLL, MOV10, MSL3, MYCN, NFKBIB, NRP1, PARD3, PCSK5, PRKAA1, PRKCG, PRKN, PSMB1, RGMA, RHOC, RNF4, RREB1, RXRA, RYR3, SEMA3C, SH3GL3, SIAH1, SIRT2, SIRT6, SKA2, SLC23A2, SLC39A9, SLC5A5, SLMAP, SMYD3, SNRPD1, STS, TBP, TNFRSF11A, TP63, TSHZ2, TSN, USH2A, VLDLR, WHAMM, XPO1, ZFR2
Column: dey389_humrep-18-1081.r2_supplementary_table_svi.xlsx-SVI_Prioritization-Unnamed_1
Caption: ovary-related genes (data not shown) and detailed information about their function are reported in **Supplementary Table SVI**  Click here for additional data file

Genes (6): DIAPH2, GUSB, RPLP0, TBP, TP63, VLDLR
Column: dey389_humrep-18-1081.r2_supplementary_table_siii.xlsx-SIII_TaqMan_probes-Table_SIII_List_of_TaqMan_probes_used_for_Real_Time_RT-PCR_analyses
Caption: using the TaqMan method with three housekeeping genes as normalizers (TBP, GUSB, and RPLP0) (**Supplementary Table SIII**)  Click here for additional data file

Genes (340): ABCA8, ABHD2, ACSS3, ADAMTS19, ADAMTSL3, ADARB2, AGA, AGPAT5, AHCTF1, AKAP14, AKNAD1, ALKBH3, AMELX, AMFR, ANKRD24, ANKS1B, ANPEP, AP3B2, APBA3, APC, ARHGAP6, ARHGEF9, ARID4B, ARSA, ASAP1, ASMTL, ATCAY, ATF7IP2, ATP10B, ATP8B1, B3GALNT2, B3GAT1, BCAP29, BMP15, BMP4, BMP8A, BNC1, BTBD1, BUB1, C11orf65, C11orf96, C15orf40, CACNG7, CACNG8, CAPZA1, CARD11, CBLB, CCDC102B, CCDC141, CCDC148, CCDC3, CCSER1, CD1E, CDC73, CDK13, CDRT15, CDRT4, CELSR2, CFAP276, CHAF1A, CHM, CIZ1, CLCC1, CLRN3, CNTLN, CNTNAP5, COBL, COL5A1, COX10, CPA6, CPEB1, CPLANE1, CRB2, CREB3L3, CRIM1, CRLF2, CRPPA, CSN3, CT55, CYRIB, DAB1, DAPK3, DCHS1, DDX1, DENND5A, DENND6A, DIAPH2, DLC1, DMD, DNAJB6, DNHD1, DNM1, DPRX, DUSP19, EBF3, EBI3, EDA2R, EEF2, ELAPOR1, ELAVL2, EML5, EPB41L5, ERBB4, ERI1, EXOC2, F2RL2, FAM120B, FARS2, FBXO17, FDCSP, FECH, FHIT, FMN2, FMR1, FMR1NB, FOXI2, FRMD7, FRMPD4, FRYL, FSD1, FSD2, FSHR, FTHL17, FZD6, GABRA3, GABRB2, GABRQ, GADD45B, GADL1, GATA6, GGPS1, GLRX2, GLUD2, GNG4, GNG7, GPBP1L1, GPC6, GPR37L1, GPSM2, GREM2, GRIA1, GRIA4, GRID2, GRIN2A, GRM8, GXYLT1, HDGFL2, HDGFL3, HEPH, HOMER2, HS3ST3B1, HSD17B12, HTR1A, HUS1B, IL33, IL6ST, ILK, INSIG1, IPO7, IQGAP2, IRF4, JAKMIP2, KIF7, KLF5, KLHL27, LAPTM4B, LHCGR, LPAR1, LRG1, LRIG2, LUC7L, LYRM4, MAGED4, MAGED4B, MAP2K2, MARCHF8, MAST2, MATK, MBD5, MCPH1, MESP1, MESP2, MGLL, MOV10, MPND, MRPL17, MRPL54, MRPS12, MSL3, MTCL2, MYADM, MYCN, MYO18B, NARS1, NBAS, NCAM2, NCKAP1, NCKAP5, NDUFC2, NDUFC2-KCTD14, NECAB1, NFIA, NFKBIB, NKAP, NKX2-6, NKX3-1, NLRP12, NMRK2, NRP1, NUP155, NUP35, ODAM, OR2AG2, OR51B5, OR51I1, OR51I2, P2RY8, PARD3, PCDH7, PCSK5, PIAS4, PIBF1, PLEKHD1, PLIN4, PLIN5, PMP22, PNPLA4, PPFIA2, PPM1J, PRKAA1, PRKCG, PRKN, PRR11, PRR16, PSMB1, PTCHD1, PTPN4, PUDP, RAMAC, RAX2, RGMA, RGS7, RHOC, RIN3, RNF4, RREB1, RRP8, RXRA, RYR3, SARS2, SDK1, SEMA3C, SEMA6B, SESTD1, SH3GL1, SH3GL3, SHANK3, SHD, SIAH1, SIRT2, SIRT6, SKA2, SLC15A5, SLC16A1, SLC23A2, SLC39A9, SLC5A5, SLITRK5, SLMAP, SMYD3, SNRPD1, SPANXN1, SPANXN4, SPIN4, SPINK1, STAP2, STARD8, STK26, STRBP, STS, STXBP3, TAB3, TAF10, TAF13, TAFA3, TBCE, TBP, TEKT3, THRSP, THSD7B, TICRR, TJP3, TM6SF1, TMEM167B, TMEM185B, TMEM41B, TMEM64, TMEM69, TMIGD2, TNFRSF11A, TP63, TPD52L3, TPP1, TRIM37, TSHZ2, TSN, TTC39B, TTC8, TVP23C, TVP23C-CDRT4, UBXN6, USH2A, VBP1, VCX, VCX3A, VLDLR, VPS13B, WDR37, WDR47, WDR93, WHAMM, XPO1, YAF2, YIPF6, YJU2, ZBTB7A, ZCCHC2, ZDHHC15, ZFAND4, ZFR2, ZIC3, ZNF124, ZNF217, ZNF331, ZNF385B, ZNF669, ZNF670, ZNF675, ZNF681, ZNF695
Column: dey389_humrep-18-1081.r2_supplementary_table_sv.xlsx-SV_Genes_in_rare_CNVs-Unnamed_1
Caption: gene content in patients and controls selected 44 and 48 unique ovary-related genes, respectively (**Supplementary Table SV**)  Click here for additional data file

Paper: PMC6389867
